Source: Rummagene, which extracts columns of genes from supplementary tables. Genes are given as human symbols even where the study used another organism, and not in the table's order.

Genes (28): PMCH, CD1A, KLRC1, GPR146, PRF1, IFNG, ITM2C, VSIR, CLEC4C, IL12RB2, BACH2, HLA-E, CD83, PDCD1, EVI2B, CCL16, CMA1, BTLA, CD2, CXCL10, DDX4, CD8A, CCL5, CCL17, CD4, IDO1, B2M, CD40
Column: Table_2.xls-Table_S2-Unnamed_1
Caption: box plot. The annotated gene set file was applied in the ssGSEA analysis ( **Supplementary Table 2**)  The annotation of 16 immune cells and 13 functions in ssGSEA  Click here for additional data file

Genes (26): CD1E, TMPRSS6, CD19, GZMA, CD68, CCL22, IFIT1, BANK1, CD274, SELP, TBX21, CD226, LAMP3, HSD17B11, CD58, CXCL13, LAG3, KLRF1, TPO, CD38, CXCR3, VSIR, PLAT, HLA-A, MS4A2, LAIR2
Column: Table_2.xls-Table_S2-Unnamed_2

Genes (23): IFIT2, HLA-C, CCND1, SMAD2, TPSAB1, KDM6B, BLK, CLEC5A, CD27, THEMIS2, CD8B, GZMB, CCL1, LGALS9, CD70, TGFBR2, AHR, TAP1, CTSC, CXCR5, CTLA4, CD209, CD160
Column: Table_2.xls-Table_S2-Unnamed_3

Genes (18): CXCL10, STAT4, IL3RA, MEGF9, GLYR1, CXCL2, CXCR6, BTLA, CYBB, CD244, IFIT3, CCL13, CD28, TNFRSF9, LAPTM4B, ICOSLG, PDCD1LG2, LGMN
Column: Table_2.xls-Table_S2-Unnamed_4

Genes (16): TFRC, FUCA1, GATA3, MNDA, CD79A, PLAUR, NECTIN3, ICOS, CD40LG, HLA-DQB1, CXCL13, CD38, CD274, IRF7, SLAMF1, CCL14
Column: Table_2.xls-Table_S2-Unnamed_5

Genes (17): F5, IRF8, CXCL9, HLA-DQB2, CTLA4, GPNMB, AIM2, CD80, ICOS, RNF145, ISG20, NLRP12, CD79B, TGFBR3, IL26, IL12RB2, TNFSF14
Column: Table_2.xls-Table_S2-Unnamed_6

Genes (16): GNLY, MX1, FCRL1, PDCD1LG2, IL11RA, PADI4, NETO2, SLAMF1, HLA-DQA2, HAVCR2, LILRA4, HS3ST2, TNFSF15, MMP7, LTA, TIGIT
Column: Table_2.xls-Table_S2-Unnamed_7

Genes (16): CCL11, CSF2, TNFRSF18, KLRD1, TNFSF18, ICAM1, SELL, FCRL3, PHEX, MX2, LGMN, TIGIT, LAG3, GZMB, HLA-DQA1, ADAT2
Column: Table_2.xls-Table_S2-Unnamed_8

Genes (15): HVCN1, TNFSF4, TNFRSF25, LAIR1, CD70, HLA-A, IRF4, PLD4, TRANK1, MMP9, MX2, RSAD2, IL4I1, CHST2, IFNG
Column: Table_2.xls-Table_S2-Unnamed_9

Genes (14): IL33, TNFSF8, HLA-DMA, TNFSF10, CTLA4, PTCRA, CXCL9, TM4SF19, TIGIT, PRKCQ, RALGPS2, TNFRSF4, IL12A, TNFSF9
Column: Table_2.xls-Table_S2-Unnamed_10

Genes (9): FCRL5, CXCL12, ICOSLG, ANXA1, NFE2L3, TNFRSF8, IL12B, TNFSF9, HLA-DOB
Column: Table_2.xls-Table_S2-Unnamed_11

Genes (8): TLR2, LIMA1, HLA-DRB1, CXCL10, TNFRSF9, IRF1, SIRPG, KIR3DL1
Column: Table_2.xls-Table_S2-Unnamed_12

Genes (8): PLA2G2D, LPXN, TNFSF14, HFE, IL1R2, PRF1, BMPER, CD86
Column: Table_2.xls-Table_S2-Unnamed_13

Genes (7): BMP8A, ICOS, ITGA2, IL2RG, STAT1, HLA-B, PDCD1
Column: Table_2.xls-Table_S2-Unnamed_14

Genes (7): CXCL11, HSDL2, TBX21, MX1, CCL5, HLA-DRB5, LAIR1
Column: Table_2.xls-Table_S2-Unnamed_15

Genes (6): TNFRSF8, LCK, HMOX1, IL21R, HTATIP2, HLA-DOA
Column: Table_2.xls-Table_S2-Unnamed_16

Genes (6): CD276, TRAF3IP3, HLA-DPB1, IL17B, TNFSF15, FKBP1A
Column: Table_2.xls-Table_S2-Unnamed_17

Genes (6): TIRAP, HLA-DRA, CD86, TNFRSF9, TIGIT, TNFRSF14
Column: Table_2.xls-Table_S2-Unnamed_18

Genes (5): ILF2, IDO2, MAL, CCR8, IL33
Column: Table_2.xls-Table_S2-Unnamed_19

Genes (5): LILRB1, PTGES, CD276, CX3CR1, LTA
Column: Table_2.xls-Table_S2-Unnamed_20

Genes (6): SLC35F2, TNFRSF12A, CCR8, CD40, DOK2, HLA-F
Column: Table_2.xls-Table_S2-Unnamed_21

Genes (6): HLA-G, CD6, TNFRSF4, IL21R, TNFSF12, SCARB1
Column: Table_2.xls-Table_S2-Unnamed_22

Genes (6): TNFSF14, CD14, PAG1, HLA-DMB, AHCYL1, CSF3
Column: Table_2.xls-Table_S2-Unnamed_23

Genes (6): HLA-DPA1, SOCS2, HHLA2, BLNK, TNFSF4, LAX1
Column: Table_2.xls-Table_S2-Unnamed_24

Genes (5): BMP3, ETV7, PLEK, IFIT3, CD244
Column: Table_2.xls-Table_S2-Unnamed_25

Genes (5): CD274, BCL2L1, PIK3CD, RETNLB, CX3CL1
Column: Table_2.xls-Table_S2-Unnamed_26

Genes (5): SLAMF1, HAVCR2, BMP5, RRAGB, IFIT2
Column: Table_2.xls-Table_S2-Unnamed_27

Genes (5): CXCR2, ISG15, CD27, XCL1, ACSL4
Column: Table_2.xls-Table_S2-Unnamed_28

Genes (5): BTLA, CHRNA6, TNFRSF10D, GPR171, OAS2
Column: Table_2.xls-Table_S2-Unnamed_29

Genes (5): BMP2, BATF, REL, XCL2, LGALS9
Column: Table_2.xls-Table_S2-Unnamed_30

Genes (5): TMIGD2, LAX1, CXCL14, OAS3, TBX21
Column: Table_2.xls-Table_S2-Unnamed_31

Genes (5): CD44, ADPRH, CD2, CCL28, CD28
Column: Table_2.xls-Table_S2-Unnamed_32

Genes (5): CD48, CD53, PPARG, CXCL3, TNFRSF4
Column: Table_2.xls-Table_S2-Unnamed_33

Genes (5): ANKRD10, BMP6, TNFRSF25, BST2, KLHL6
Column: Table_2.xls-Table_S2-Unnamed_34

Genes (5): SLAMF6, OAS1, CD40LG, CD274, CCL21
Column: Table_2.xls-Table_S2-Unnamed_35

Genes (5): NOX1, CASP1, CD40, CXCL9, ADORA2A
Column: Table_2.xls-Table_S2-Unnamed_36

Genes (5): LY75, SIT1, CCL23, VTCN1, PLA2G2A
Column: Table_2.xls-Table_S2-Unnamed_37

Genes (5): TNFRSF4, NPTN, IL6, IFIT1, CD160
Column: Table_2.xls-Table_S2-Unnamed_38

Genes (5): TNFRSF18, CD79A, CD44, IFITM3, SSTR3
Column: Table_2.xls-Table_S2-Unnamed_39

Genes (5): CD247, IL1RN, GRSF1, IL17RD, TNFSF18
Column: Table_2.xls-Table_S2-Unnamed_40

Genes (10): UBE2T, EME1, PARP1, EXO1, RAD51, FANCI, NEIL3, RECQL4, RAD54L, GAPDH
Column: Table_3.xlsx-Sheet1-Unnamed_1
Caption: (GAPDH) with 2−△△Ct algorithms. Sangon Biotech (Shanghai, China) provided the primers for each gene. **Supplementary Table 3**  The sequences of qPCR primers  Click here for additional data file

Paper: PMC9875088
